Paper: PMC7614857
Source: Rummagene, which extracts columns of genes from supplementary tables. Genes are given as human symbols even where the study used another organism, and not in the table's order.

Column: v1.xml-Table_1-Gene
Genes (33): ARID1A, ARID2, ATRX, BCOR, BRCA2, CDC42BPB, CDKN1B, CDKN2A, CHEK2, DAXX, DEPDC5, DIS3L2, DST, EYA1, KLF7, KMT2C, MEN1, MTAP, MUTYH, PIK3CA, PRRC2A, PSPN, PTEN, RABGAP1L, SETD2, SMARCA4, TP53, TSC1, TSC2, ULK1, URGCP, VHL, ZNF292
